Paper: PMC10580248
Source: Rummagene, which extracts columns of genes from supplementary tables. Genes are given as human symbols even where the study used another organism, and not in the table's order.

Column: nihms-1624287.nxml--Gene_Symbol
Caption: Differential gene expression in cord blood RNA with and without FIRS is displayed in **Table 3**  Genes differentially expressed in fetal inflammatory response syndrome, pediatric sepsis, and endotoxin challenge models of sepsisADMALOX5APALPLANXA3BAZ1ACEACAM1CKAP4EMR1FGRFLOT1HLA-DPA1HLA-DPB1HLA-DQB1HPIL1RNLIMK2MAPK14PGDPGLYRP1S100A12SERPINB1SLC2A3SPOCK2UGCGUPP1
Genes (25): UGCG, ALOX5AP, FLOT1, BAZ1A, PGD, PGLYRP1, IL1RN, UPP1, SPOCK2, S100A12, LIMK2, ANXA3, ALPL, ADM, FGR, HLA-DPB1, HP, CKAP4, HLA-DQB1, ADGRE1, SLC2A3, CEACAM1, SERPINB1, HLA-DPA1, MAPK14
